Gene lists read by software from the paper's tables and supplementary files (Rummagene). Names were converted to human gene symbols, whatever the organism studied; row order is not kept.

Genes (7): NKX2-5, KCNH2, CAMK2B, GAPDH, MYL2, MYLK, MYH7
Column: v1.xml-Table_1-Gene

Paper: PMC7765732
